Paper: PMC11812244 (part 1 of 2)
Source: Rummagene, which extracts columns of genes from supplementary tables. Genes are given as human symbols even where the study used another organism, and not in the table's order.

Column: 12987_2025_627_MOESM4_ESM.xlsx-S_suis_vs_Control_Up_DEGs-gene_name
Genes (1134): PIM1, KLF9, FAM131C, CYP27B1, RPL5, GYG1, CMTM8, SAXO5, STK11, RPL21, ART3, SORBS3, KLF6, CFAP144, PLEKHH3, GFPT2, GPR83, ZNF787, RHBDF1, CDC34, LDAF1, LAMB1, TMUB2, TENM1, FOXN4, RPS3A, IFIT2, MROH6, TEKT1, CSRNP1, BSG, NUCB1, CD7, ANKRD37, EIF1B, NOB1, RSRP1, TRIM4, MZT2A, MAFF, EMD, PLEKHF1, ICAM1, H2AC15, SUCLG2, SLC25A33, PLIN1, PACRG, CMBL, TMEM191C, ATF3, MGMT, ZNF581, SHANK3, RPL3, PYY, SLC2A3, NOP53, EEF1AKMT3, CLDN10, KCNIP1, OSER1, NRN1, MVP, CLK4, EPHB3, SPATA20, FADS3, PCBP2, C1QTNF1, ROPN1L, RPS24, SIX1, RPL37, RPL8, AUH, GPR37, EMC6, RPL12, CCDC187, JAK3, ALS2CL, LTA4H, AK3, RPS19, FAM209B, MOV10, RFX2, MAN2C1, PNN, HSPA6, EXD3, NKD2, RPLP2, CPAMD8, METRNL, CDR2L, CLK1, HES1, MYC, KLK4, UNC5CL, SAXO4, WNT11, CD302, TMEM259, ADA2, RSL1D1, BGLAP, FOSB, PCBP3, CCN2, IRF1, FAXDC2, SF3A2, LMBRD1, RPL14, NMD3, RGS10, DRAM2, FSTL5, GAA, HLA-E, RPS21, SIX3, APOE, SPDEF, CD200R1, TTLL10, FOXO4, ZFTRAF1, HBEGF, FHIP1B, ASB12, BAIAP2L1, POC1B, SLC25A25, CA2, HERC5, PABPC1, TRIM22, ASGR1, JDP2, DNAJC4, RPL26, ARF1, YJU2B, DENND3, CHAT, NOP2, PLA2G6, ZBTB48, CNTNAP3C, PHLDB3, HRH3, ATXN2L, RPL32, PAK1IP1, C1QL2, DEDD2, GSDMD, TMED3, CRY2, RPSA, H2BC4, VWA5B2, NR1D1, RPL17, BTC, TSPAN4, MAP1LC3A, ZFP36L2, TTC29, TMED1, STK3, SLC25A6, PPM1J, TAF1D, EEF1A2, LZTS3, NPTX2, CPNE8, RGS14, INAFM1, ZDHHC22, CFAP73, RPS11, GIPR, RASSF7, SPRY4, SPRY1, RPS5, H2BC12, GPC3, LYPD1, CNFN, NXNL2, ZFP36L1, KLHL21, RPS7, ISG20, KCNK1, NID1, RPL38, GPR173, ARTN, RPL41, PTGS2, ECEL1, PITPNM1, PCCA, STAT5A, ITPK1, RGL4, HCFC1R1, PSRC1, DBP, SPACDR, ARHGAP8, PCBP4, COL6A2, MPST, CUL7, WFIKKN1, ATP8B3, RPL30, NELFA, TRAPPC2B, SLC3A2, ISL2, EIF3L, HMOX1, NXF1, HAUS4, SLC26A6, CIMAP1B, PSTPIP2, ABHD1, TMEM263, FGFR4, KCNS3, C1orf54, DTNB, HILPDA, NUF2, UCP1, LINGO2, ATP1A2, CCN1, EPHX3, GRIP2, SARDH, KCNA5, CCPG1, PPP1R13L, MOB2, MYBL1, H2BC21, OLFML2B, MCAM, PKDCC, TPPP3, MTARC2, LOX, RGS2, CRABP2, PLCL1, RTBDN, H2BC7, CLDN11, TCF7, DUSP4, EBF4, LCA5, ANKZF1, DYRK4, PPP1R15A, ISYNA1, CDC20, VCAM1, H2BC6, ACRBP, TOX2, TTC24, BBC3, BIRC3, CEACAM19, CHRD, PTTG1, RHPN2, LEMD1, SMIM24, POFUT2, TMEM52, DR1, LAG3, TBX15, DLK1, LATS2, CKS1B, TNFRSF12A, NUTM2F, MAB21L1, DOT1L, RPL27A, CILP2, CD72, MEGF6, HAGHL, TMEM123, TROAP, GEM, KCNA1, ISL1, HSD17B11, PARP14, LPCAT4, NPEPL1, FXR1, CDO1, PCSK4, GRB14, OVGP1, TBX19, COL2A1, C8orf88, EIF1, PTPRU, RGS11, EBPL, HELZ2, SMOX, LRCH4, PTH1R, HSF4, AIP, KLC4, BMP2, BEST4, PDIA2, CCDC28A, CXCL2, ARHGEF16, WFDC2, FAM229A, WWTR1, H1-4, CACNG6, LDB2, P4HTM, TFE3, NUAK2, KIF2C, H3C10, WEE1, CRIP1, FMOD, GAL3ST1, MICALL2, BTN3A2, KCMF1, MMP10, ACSF2, EPHA2, ZMYM5, ALKBH7, IDUA, IRF3, ICAM5, UBAP1, EIF4B, TNFSF13B, IER5L, NUP62CL, RPL23, PGGHG, SMIM26, ZBTB16, ANKRD13A, GTF2H1, ZBBX, ANKRD9, PEX39, SLC75A1, TGM2, STAT3, DNASE2, PLS1, QRICH1, SOX2, RELB, RPS14, THAP4, RPS3, SEC24A, SIGIRR, TBX4, SMAD6, CA4, SLC35D2, CPNE1, NPIPB6, C2CD4C, PARD3, HES7, CDKN1A, PRPH, SDC4, FOS, PNCK, CCDC74A, RARRES2, MPZ, RRAD, CBLN1, NEK2, FHL2, RSPH9, LIF, ARC, TYRO3, EMC2, ZCCHC24, CORO6, CD55, KCNC2, ABCG1, CIBAR2, CREB3L4, MYO15B, GAD1, KAZALD1, OGN, NOG, IRS2, EGR3, LIM2, IRF5, SERPING1, LCNL1, JUND, OTX2, CPXM2, FBXO2, ZNF185, RBM11, EIF3E, ERFL, NPC2, RPL13A, POLR1D, FBRS, TNNI3, SCML1, MRC2, CKS2, DOCK6, CX3CL1, WHRN, B4GALT4, RPL18A, HINFP, NOD2, PIDD1, RIMBP2, IGF1, STARD4, HTR5A, DNAJC1, SH2D3C, THRB, SLC26A11, IL6, MMP13, HPCAL1, FBLN2, PCOLCE, ERICH2, F3, EHD4, RELT, MXD3, TGFB1, NDUFV2, GSDMB, APOD, DIRAS3, LMOD1, GDF3, TTR, INSIG1, CCDC160, KIZ, ARFGAP3, NGFR, HMGB2, TMEM255B, CRX, CIMIP1, COL21A1, TMEM266, NAAA, NHLH2, COX7A2L, MMP1, PLBD1, ASS1, DIABLO, STMND1, FYB2, ZFP36, ROR2, ALDOA, RPL10, NRBP2, NMU, FNDC5, NECTIN2, IGBP1, RGS22, CLMN, AXIN1, SCARF2, TRPM4, CCNP, ADAMTSL4, WIPI1, TOMM7, XAB2, BAIAP2, RPL11, TUFT1, AKAP17A, SHISA8, ATG16L2, ZFPM1, SHD, FAM114A1, BTN3A1, MIA2, ROBO3, SORCS2, ELFN1, PLEKHH2, PROSER2, PNMA3, FAM81B, PAX7, SHC2, CRACR2B, IFT20, CFAP210, CSAG3, HGFAC, WNT7B, RPS12, YBX3, EIF2D, TNFSF11, STAT1, BATF2, LGI4, CMTM7, UBE2C, UBA7, DPM3, PPP4R4, GBP1, KCTD8, ARL4C, EPS8L2, CEBPD, ODAD1, CDKN1C, RPL10A, MESP1, GDAP1L1, AOC2, SLC15A4, COL14A1, DHPS, MGP, B2M, ZIC2, CLEC11A, SHE, ERF, AKAP8L, ANO1, SPOCK2, RXRG, CCNA1, LRRC43, CIB1, ARHGAP6, PTPN3, CDK18, BTN3A3, ZDHHC19, ZSCAN18, TMEM11, TMEM101, KAT8, GAS6, TNFAIP2, UBOX5, SELPLG, CCDC116, PPDPF, CREBZF, TMEM45B, DNAJB1, POMC, ACSS3, RPS29, RPS8, SNX31, RHOH, IGSF8, COPS2, ADGB, DYNC2LI1, CFAP20DC, CCNB1IP1, ECRG4, PBX4, IRF2BP2, CCNO, FOXO1, CFAP95, TINCR, PTGS1, FUT3, RAB11FIP1, ADM, EPAS1, ABI3BP, EPHA8, RPL9, HOATZ, RPL15, SH3BP1, TDRP, SLC16A6, FLII, ESYT2, SNTG2, PLK1, CD70, UBE2E2, HLA-B, HES4, CNN3, RPS15, PIM3, PLEKHG5, ACHE, CD274, SLC7A3, HIC1, KIAA1755, PIM2, SLC25A37, CRTC2, SCIN, GNAT1, B3GNT7, IER3, NACA, EML2, S1PR3, ALKBH5, GADD45A, RPS6, H1-2, PITPNM3, CPXM1, GLIS2, ARRDC3, ITGA2B, ISG15, AGPAT2, GDF15, FABP6, KIF17, XBP1, FAU, PCP4, FBXL12, RUMY1, NECAB3, SLC44A2, RFLNA, EPHX2, ATP5MC2, RPLP1, QPCTL, TMEM39A, FBLN1, SLITRK5, SHFL, LETMD1, MLF1, SMTN, GPRC5C, NMNAT3, CYSTM1, ZNF579, LOXL4, BTG3, GULP1, P3H1, SLC12A4, RPL27, SNORC, PIF1, BOLA2B, ZNF275, TMEM74B, DIAPH2, COL6A1, COL18A1, MISP, UBC, MYL12A, PEX6, HEBP1, LURAP1L, PIP5K1B, DUSP9, CD74, PLIN3, TMEM191B, NSUN7, MGARP, RPS16, CNKSR3, ARHGAP22, GPAT3, IGFBP6, SLC6A8, BNIP1, DCST2, YPEL5, RHPN1, LRRC4C, ABRAXAS1, GRM2, SNRPA, PCK1, MTERF2, POR, PPP3CC, WDR38, ETV5, CYP27A1, RELN, EFHC2, SEPTIN4, EIF3F, ADAMTS1, DMRTC1, HAPLN2, STARD10, MCIDAS, RPL13, YPEL3, TEKT2, PLCH2, TH, TPST1, SCX, TNFRSF1A, HSPA5, NCK1, B4GALT1, BST2, AQP8, SPINT2, IGFBP4, RPL28, SMNDC1, CNN2, GABRA3, IL13RA2, CLDN1, RRAS, SLC32A1, ZNF263, RPS25, H3-3B, PLXNB3, EGR2, SPACA6, TRPV4, RAB3IL1, ITPRID2, H2AC6, H2BC8, BGN, RPS2, RAB43, COL9A1, GKAP1, CHST8, TNFRSF25, RGS8, TJP1, TNFSF9, GRIN3B, NOXA1, COX14, BRICD5, CREBRF, MMP2, ITGA7, BCL3, ERO1B, TLE6, JUNB, SDC2, COL9A2, RACK1, EGR4, DNAI2, NUDT7, TCAP, DUSP1, NR1D2, POSTN, RGS16, APOBEC3G, MEST, TREML2, AVPI1, PALLD, ANXA9, TMEM38B, EIF3D, SLC18A2, NLRC5, DNAJB9, CFAP299, SYNPR, ZNF487, AASS, SMCO4, VEGFA, CRYL1, DMRT3, RPL22L1, ASNS, FCHSD1, EDN1, DACT2, TIMM29, LRRC15, TMEM269, RHBDL3, PNPLA2, TRIP10, TSPO, IFFO1, CXCR4, OLFM1, SLC12A7, SELENOM, FKBP10, CAPN5, EGR1, SOX9, CLASRP, UNC119, TUBA4B, CAMK1G, RET, CCNG1, SEC24D, RPL35, SYCE1L, MTA1, RARA, H2AC8, BIN1, DMKN, USP43, MADCAM1, RPS28, KCNH6, PLCD1, RPS27, C7orf57, ANGPTL4, YPEL4, SLC39A14, TGFBR3, TMEM134, OGDHL, GPR3, OCLN, DNAI1, SH3BGRL2, PIGA, CDYL2, FOXS1, WNT4, CCDC78, BHLHE40, DMPK, HSPA1A, SLC25A29, TEAD3, RPH3AL, AP1S2, CTIF, RPS9, CAPS2, EIF4A1, TP53I13, WNT8A, OR52N4, BCAS4, KIF19, DUSP10, PLEKHA1, UBTD1, SLC30A10, ASIC3, YIPF2, PDLIM2, JUN, CHKA, SLC27A1, P4HA1, SRSF4, ACBD4, GRAMD1A, NDUFA13, SAT1, VPS37D, PRSS56, RPL19, RAX, PDLIM5, QPRT, SNCG, MRPS6, CLDN3, RPS27A, MBNL2, PTF1A, TESMIN, RPL36, AFMID, CA5B, ZFAND2B, SERPINH1, HVCN1, CCNI, DDIT3, CCL2, PDLIM4, GABARAPL1, TNFAIP3, PPFIBP1, TFAP2E, AMH, UBALD2, GDF5, COASY, IFI27L2, POU4F3, DHX58, CXXC5, UQCC4, NFKB2, RPL18, INF2, LHX3, MARCHF10, TNFRSF10B, RPL24, TJP3, HERPUD1, MAML1, PRKCSH, PMPCA, DRC1, LAYN, DRC12, RPL34, SLC2A1, ESPN, NDRG1, BCAM, SERPINE1, H2BC5, FANK1, H2BC18, PER1, SLC2A14, TRH, NSA2, PTP4A1, C19orf81, SIAH2, CXCL10, ING1, C12orf75, SELENOO, RPL31, RPL39, PRKD2, CD9, SSR2, PRDM1, RPS4X, LMNA, NFATC1, ACVR1C, RPS13, RPL29, GADD45B, ARID5A, SPRY2, NR5A1, CDC20B, ASMTL, LMAN1, H1-3, RCN3, ERMARD, KMT5A, PDLIM7, CASZ1, MYADM, TNK2, SH2B1, FAM89A, GRAMD1C, CARD19, GARIN5A, ZNF628, UBE2S, CLEC4F, TAGLN2, HLF, SNTA1, RPL37A, FBLN7, ETS2, EEF2, C2CD2L, PPP1R15B, BAIAP3, TINF2, TMEM9, TMEM231, PLK3, GSN, SLC22A31, RPL7, IRF2BPL, RPS18, PXDC1, DYNLRB2, LARP6, CCDC60, RNF126, DDIT4, NTF3, POU6F2, ZBTB7B, H1-10, NR4A1, DUSP15, TKT, RPLP0, FAM43A, ABTB2, CNN1, CALCOCO2, C1QTNF3, HAPLN3, COL23A1, NAPRT, QARS1, TUBA4A, MMP9, UBALD1, NPAS4, GPR157, PLK5, BTG1, PGF, OTUD1, MDK, LOXL2, CNTNAP3B, MRPS5, CD207, RHBDL1, WDR86, PIP5KL1, KDELR3, PCP4L1, LEPR, MLXIPL, KYAT3, AK7, HSPA1B, SPATA18, PRRX2, NHSL3, GCM1, AQP1, POLRMT, ELMO3, PLS3, JAG1, PRSS12, KDELR1, RPS15A, VASN, STMN4, RPL35A, SCNN1D, RPL6, RPL4, EEF1A1, PSAP, GRB7, CFAP69, CERKL

Column: 12987_2025_627_MOESM4_ESM.xlsx-S_suis_vs_Control_Down_DEGs-gene_name
Genes (1204): PDK1, ENOX2, SPTB, RAPGEF5, AKAP9, PKP1, EPB41L3, ITPRIPL1, PLG, RHOBTB1, SIAH3, SMYD4, KIAA1549, ACTR3B, ZNF484, AHR, ADRA2A, NUTM2D, CDC6, SNCAIP, EML6, MAT2A, CRACDL, DSG3, ZNF841, TBC1D4, FMO2, PI4K2B, VANGL1, RAD51D, NEXMIF, IL34, SPATA31H1, CPEB3, KCNH8, RUNX1T1, SLC7A7, MAST4, RLBP1, CHMP6, NRROS, CMTR2, ZNF107, FAM13B, ZNF454, SETD7, THSD7A, ACTRT3, CLSPN, PPP1R21, SLC6A9, MMRN1, MYH8, MED13L, STAMBPL1, KCNA3, COX19, HDAC4, UTP20, HIF1AN, ZSCAN22, FKBP5, HCN1, ZNF480, TRIM61, MBTD1, MCM8, MYH3, NBEAL1, ACTN2, ENPP2, SYT6, ITSN1, CDKL5, LRRTM1, ADARB2, PAG1, OPRL1, BRI3BP, RTL8B, PCDHB3, MB, TTN, SLC34A3, FAM227A, SLX4, MTG1, HS3ST4, LDLRAD4, EFNA4, FLVCR2, ZNF782, MYBPH, ARPP21, NBPF20, ST6GAL2, REL, TXNDC9, LRRN4, CNKSR2, SAMD15, PTPRT, FBXO10, RBM45, TET2, SFMBT1, ZNF578, MCCC2, ZNF473, LPO, KBTBD8, MRPS17, WDR77, SLC38A10, SLC12A1, ZKSCAN1, CCDC141, DYRK3, NIBAN1, HPDL, MFSD1, COA7, SLCO1C1, ALG9, CENPP, FPGT, NCBP1, SACK1F, MYT1L, PLCXD2, SH3BGR, MEX3B, CSRNP3, DICER1, ZDHHC14, CYB5R5, NYAP2, BRCA1, TRDMT1, TTPAL, SENP8, SPOPL, PROKR2, ZNF608, BMP2K, MYL4, GABRA1, SAA1, SLC38A11, PGBD1, MYH7, CARMIL1, EOMES, MORC3, KIAA1614, HIVEP2, OTULINL, ITPR2, CENPO, ZNF280C, EFR3A, SGCD, TRAM2, GUF1, CUBN, RANBP2, NBPF26, EXTL1, NSF, CORO2B, ZNF703, LTBR, GVQW3, SLC44A5, SOBP, MGA, OPRM1, DDX46, SLC16A13, CPEB2, EIF5, SSH2, LYRM2, RGS17, LLPH, ADAD2, ZNF544, RNASEH2B, XK, PGBD2, PAX5, SLC38A9, PRTFDC1, NEURL4, MAP4K4, DNAJC13, SCAND3, SETMAR, ANKS1B, ZNF607, PRDM8, SLCO2B1, CD163, SPHKAP, ASXL3, ADSL, CRH, MUC15, PRORP, TIMP4, KCNN3, SH3RF3, NR4A3, APC, USF3, SRRD, RPGRIP1L, ENKUR, ZNF620, ZNF527, ZNF814, KCNQ5, ABCA1, EPHB1, GINS4, CNTN6, ADCY1, ANKRD31, TACC1, SNX29, CLDN6, TMIGD3, FERRY3, PRKCE, ZNF883, FIBCD1, PFAS, TANC2, CDHR2, CDH20, RPRML, KIAA0319, PCDHGA10, MLANA, RGL1, MLH3, ZNF81, FNIP2, TRIM73, PLD5, PKP3, TIGD4, ZSCAN2, LRCH3, GPR156, TNS3, TCEANC2, MYO9A, TMEM131, LYPD6, CRB3, INO80D, NOTCH2NLB, LIPT2, CCDC71, TSPAN10, DCLRE1A, ZNF354C, LAPTM5, ENC1, PBX1, TRIP11, ZNF367, TIAM2, PLCG2, GNL3L, ZFP92, PPIP5K1, ARHGAP32, CLIC5, SLC27A4, SGK1, KIF26A, PTPN21, ZNF345, ELN, PLCE1, UBE2QL1, GSTT2B, ZNF491, ZNF737, EHHADH, RAB17, TRAM1L1, ZNF180, GPD1, OSTN, NYX, ZSCAN16, LTV1, RGS6, LOC102724159, ZNF235, MSRB1, GLRA3, DTD2, BACH2, AQP12B, PIGM, MT-ND6, LPGAT1, ZNF708, DDIAS, ARL10, NANP, ZNF234, SIPA1L1, HEATR3, CCR1, EMB, CCDC177, NHLRC1, ZNF587B, FYCO1, XKR4, WDR81, DDI2, SLC7A2, SRCAP, CYREN, KCNS2, FICD, TULP4, PI15, DAAM2, DOP1B, CYRIA, MT-ND5, ZNF347, SLITRK1, PLEKHO2, CCDC87, ACTA1, BNC1, ADORA1, SPOCK1, ST8SIA3, SLC1A3, ZNF594, ENTPD1, MED7, HR, SRD5A3, SRRM4, CBLN2, MLLT3, STRIP2, TMEFF2, KCTD1, ACOT11, KIF15, VTCN1, TSPAN12, ZFP30, FER, OXTR, UGGT1, EHD3, S100P, TLN2, ZNF283, LAD1, ZNF470, ANKRD28, ST3GAL6, KLHL41, TYRP1, ANKRD26, TES, ZNF341, PRR16, SPRY3, FEZF1, FDXACB1, ZNF695, LIMS2, IL33, ZNF75A, GNG13, FAT2, KCNJ3, ERC1, ZSCAN26, MAOB, GPR161, LMLN, MMACHC, SHC3, ZNF493, FHIP2A, DPP4, ITGB2, ACP5, ZNF669, PHLPP2, EXOG, ALPK1, PNMA8B, PCDH1, DTHD1, MTUS1, FOXD4, LOC122539214, ZNF286A, ESRP1, PLCXD3, INTS9, GADL1, NBPF12, RASGRP1, SLC24A2, OSGEPL1, ZNF827, GRIA3, CNNM1, SETBP1, AFG1L, PREX2, MYL11, ST8SIA5, MLLT10, SOCS2, ARID4B, DBR1, YY2, ARID2, ANTXR2, GNG11, OTX1, METTL1, SOWAHB, C1QL3, AUTS2, FAM78A, KIF26B, MLIP, ZFHX2, SRSF1, ARHGAP20, CTTNBP2, TP53I3, ZNF860, GRIK3, ACACA, SLC68A1, PRR22, SEL1L3, ZDHHC16, SFXN2, ARL4A, PUS7, WDHD1, IL17RB, MOCS1, PIGP, SLC25A21, SLC15A2, CYB5R4, MYBPC1, SLC25A16, FXN, ROCK2, DBNL, SYT16, ARRDC4, CSKMT, COL8A1, GPR139, AFF3, OLIG3, WDR31, SFT2D2, CDK5, ST14, DDX31, ANKRD52, MYO5C, CYP20A1, DGCR8, FMO5, SLITRK3, MYO10, DES, SMOC1, ACTC1, RGPD8, TMEM177, ZNF236, GRIN2A, GJC1, CARD6, KCNK2, DOCK2, ZNF112, MTRES1, SLC35G1, SLC35B4, DCP1B, ZBTB39, CEMIP2, PCDHGA6, CBX5, ATP6V1C2, HUNK, SMYD1, SV2C, HPS6, SZT2, CC2D1B, NUDT18, C7orf33, ITGA2, PCSK5, GRIK1, SLC5A7, EEF1AKMT1, E2F8, ZNF552, C3orf49, PGBD4, DOK6, CHD7, HTR7, MAP10, FUT8, ZNF654, BDH1, SLC19A1, FZD4, HECW1, RHOV, TRPM7, SFXN5, AFP, ZNF583, NUTM2E, TAF1L, MEIS2, DCT, SPIN2A, LRCH1, HAUS3, CACNA1E, TRPM1, NDUFAF6, RAB9B, ZHX3, SLC38A1, PLPPR4, LRRC38, PLD1, POLR3H, KIF21B, TRDN, ZNF736, ZNF215, DUS4L-BCAP29, ZNF892, PCDH8, TPSG1, CCNYL1, TNFRSF11B, FBXW10B, DCBLD2, SLC36A1, ZNF181, HPGD, SPECC1L, SSTR1, CAMK4, NUTM2A, SLC26A4, PURA, PLEKHG4, MET, PPM1E, FAM217B, TRPC5, BLM, FAM50B, CEP162, PDYN, CYP3A5, FAM184B, ADAM28, ZNF300, HPS5, CACNG8, SATB2, PSME3, TLR4, CLIC3, MFAP3, BTRC, USP51, LANCL2, SHISA9, TRIM24, PTPN4, TTF2, CHAC2, CD38, TMEM154, MYORG, TAS2R4, PLPPR5, MLC1, ZNF462, FRYL, HGF, GJA5, AADAT, TEDC1, WSCD2, MYOM1, DAGLA, MBNL3, FAM151A, FRAS1, FRMD4B, ZNF197, STIL, NOPCHAP1, TBC1D30, KRT19, GFUS, ATAD5, SH3GL2, ZNF793, ZC3H8, PRDM16, VAV3, SLC38A8, PRKD3, RMI2, SNX22, PCDHA3, PMP2, LRRC55, RBM12, GALNT6, PDZD2, ZNF233, TRPM8, PRDM2, ZNF823, LCP1, ABCB5, MSR1, ZNF253, PLCH1, SMARCAD1, BIVM, UNC13D, ZNF30, HENMT1, SWSAP1, DOCK4, GPR12, NAPEPLD, DGKI, CD53, PSPC1, OGFRL1, STAG1, ZNF681, TRAF6, DHFR2, LAMC2, APOB, EPHA5, ZBTB3, RAB36, INO80, RASSF2, RYR3, ZNF132, BBOX1, NOTCH2NLC, DSC1, MTHFD1, PKD1L1, SMIM32, UROS, KCNQ3, SLC26A1, KDM8, UNC5C, POLA1, ELAC1, DIPK1C, FHDC1, NBPF11, FAM120B, ADAMTS16, OR51E2, NAV1, AGO1, TCTA, PRKG2, HAPSTR2, AMDHD2, BAG2, CHI3L2, TRPC4, ZKSCAN7, GNB4, KCNK10, TMEM132B, PPP2R1B, CNKSR1, GRAMD2A, KCND2, FAIM, ADGRD1, MAVS, ANK3, PJVK, METTL8, MACF1, SAA2, SEMA3C, MCM4, VEPH1, ZFP69B, CCDC8, SAYSD1, ZNF33B, ZNF589, TNRC6B, SRGAP1, FOXRED2, PLXNA4, GINS3, EPG5, NXPE3, GPATCH1, GRIA1, GRK3, ITGB3, ZNF302, CCNE2, ANKRD44, ELMOD2, MYLIP, METAP1D, MARVELD1, KIF6, SOX6, ITPRID1, INTS2, ZNF678, SLC41A2, IKBKB, KCNV1, PHACTR1, NTSR1, RIOX1, SLC35D1, GIGYF2, B3GNT5, STS, SCFD2, PRMT6, UMPS, USP49, SLA, NOX4, IGFL2, TMEM138, CDC7, SCN9A, ATP10B, SLC26A2, KRT7, FAM135B, SLC1A2, EVX2, DPF3, HBP1, EPHA7, ITPRIPL2, ZC3H4, NFIA, CCDC9B, LCMT2, MAPT, CDH10, DARS2, GPR146, MN1, TACSTD2, POP1, GRIN2B, TP63, NUDT19, MICAL2, SCYL3, CNGB3, UBE2D4, TSPYL5, ATXN7L1, BEST1, BCL11A, CHRAC1, NXPH1, FGF18, FUS, HPN, VPS13D, MYO7B, NDP, PDCL3, MYO5A, HNF4A, PRKDC, B3GNT2, CELSR3, PDE1A, CEP164, AGPAT3, SPINT1, KCNE1, KIAA1586, RNF228, NFE2L3, NOTCH2NLA, COL4A1, RGS1, GLI3, TIRAP, SPRR3, SOX10, RICTOR, ANK1, STRADA, CD96, RAB40A, MAL2, FANCB, RBFOX1, SLCO5A1, LIN28B, PEX5L, CTTN, ZBTB47, ZFPM2, MCM10, F8, ARHGAP30, SORL1, ZNF124, ADRB1, TENM4, VPS50, SHISA2, SPRN, SLC40A1, ZNF90, RAG1, URB2, LRRCC1, VASH1, PALS2, SUOX, GRK4, EPHA4, ZNF525, ZNF326, GTF3C2, GOLGA1, ZNF778, ZNF135, REV3L, FAM111B, TTC28, TRNT1, PTCHD4, CDH7, SNIP1, CSF1R, SLC35E3, UTP15, RALGAPA2, ZNF551, ZNF14, CDKN2C, GMEB2, PIK3CB, SPON1, FGD6, CRPPA, CASQ2, FUT4, HERC2, CLMP, CELSR2, JMJD4, HIVEP3, ZFHX4, ZNF570, FKTN, POLR3B, PKHD1L1, ZNF566, RAB27A, ADNP2, NAA11, PPP1R17, ZBTB20, POLR1A, ZNF416, NT5DC3, LZTS1, BRIP1, KLB, NCAN, PPCDC, NIPA2, GDPGP1, GUCY1A2, ZNF285, CNDP1, THNSL1, MYH15, FMNL1, GJB2, UBR7, SOX5, PRR19, ATR, PDE1C, GCNA, FMO1, LRRTM4, NPR3, PIGBOS1, VTI1A, FAAP24, TRPM2, ZNF281, AMER3, RIMBP3, TK1, ARPIN, BNC2, TCF4, LYSMD2, DOCK9, ZNF79, NFIB, RESF1, TMT1B, FAM174B, AP5S1, WDR4, AXIN2, ITGB6, ME1, FAT3, DUSP19, PUS7L, ZMAT4, DHFR, C3orf70, ZNF557, ARMCX5-GPRASP2, DNAJC30, CELF2, ARID4A, GPAM, ZNF789, CTPS1, PMEL, PDZRN4, DUSP18, C2orf15, HELLS, CNTN5, MTMR12, STK38, ADAT1, TG, RAD50, THSD1, FIGNL1, NTS, DIS3L, MUC19, TRMT9B, CAVIN3, DEXI, SLC61A1, LEF1, KCNJ10, HYLS1, FSBP, ZNF772, SSBP1, SLC38A7, TASOR, MYOG, FASTKD1, RPRM, ZSWIM3, MCOLN3, ZFYVE26, RGPD6, TGFA, TEX261, ANO2, LYRM7, ZNF836, SLC16A7, PRLR, CAMK2B, FASTKD3, ZNF396, ZNF616, LMO7, ANKRD34A, ZNF518A, ZEB2, RPAP2, LRRC7, ZNF773, ETFBKMT, RASSF10, PSD3, SLC22A1, ARSB, BMP3, TMTC1, NSMAF, SYN3, SSTR2, GUCY1A1, LGR6, ANKFY1, NWD2, DSP, PDGFB, EXO5, NETO1, RASA2, RIMKLA, MMP16, ANKRD45, ADCYAP1R1, GLI1, TBCK, CPA6, PRL, TRMT2B, ETV3L, SLC24A5, CT55, SCN2B, FERMT1, MCM3, NTN3, CYB561D1, PRKAG2, TKTL1, ZFP3, CHIC1, ETAA1, IFT70A, SYN2, DNAAF10, NCOA5, TCHP, ZNF540, C1orf50, SH3BP5L, GPHRA, FASTKD2, ZNF485, DNAJC5B, MICOS10, OGG1, ZFP82, IKZF4, TGS1, CHRM1, WDR35, FUT1, MACIR, NBPF1, ATM, NEMP2, ZNF549, PIK3R3, LMOD2, GEN1, ARG2, IGF2BP1, MFSD6, MEF2C, LHX9, FABP5, DAB1, UQCC3, ENOX1, ZNF783, CDH9, B3GALT9, ZNF605, ATP2C2, ZNF518B, ZNF439, KCNN2, TRIM63, CAMKK2, ZNF239, TSACC, BEND3, MTF1, BRCA2, ZNF69, PLXNA2, MYO5B, UPK1B, ZNF287, PXMP4, GPR88, PSD4, CBX2, PHLDB2, VAMP8, ADGRF3, PIK3C2B, GJA4, LIMD1, MFAP3L, CCDC15, FSCN2, CEP68, BMP6, NRIP3, VLDLR, STUM, SCEL, ZNF658, RPP25, FBXO9, PCDHAC1, BRCC3, GATM, CLN6, CHRNB2, KRABD2, MDN1, APLN, VSNL1, FAT4, TRMT1L, F8A1, TMEM74, ZMYND8, ZC3H12C, MYCBP2, FRZB, CEMIP, TNFSF4, ARMC6, VMA12, C1orf105, MBP, DDX28, ING3, ARHGAP28, CNMD, CILK1, LYVE1, BICRAL, CHL1, EGFL6, C4orf50, GPR180, B3GALT2, ZNF879, CACNB4, ZNF19, CHI3L1, IPO9, SLC45A2, SLC34A2, SH3TC2, ITGAV, BCL11B, ZNF638, HNRNPM, DLK2

Column: 12987_2025_627_MOESM4_ESM.xlsx-S_suis_Plg_vs_S_suis_Up_DEGs-gene_name
Genes (219): HOXB3, STAC2, TMEM132B, ACTC1, HOXA3, GDF6, SDR9C7, ST3GAL6, IRX6, NCCRP1, LDB3, NIPA1, HCN1, PHF1, PAPPA2, MSRA, TULP1, TFPI2, CRYBA4, NPAS4, TNFRSF9, RBFOX1, EYS, BHLHE23, NR4A3, HOXC4, DES, LGI2, GNB3, SPAG4, CPA6, NAPEPLD, HCST, SPN, TES, STRIP2, SLC25A26, ADAM11, POU6F2, GNGT1, TFEC, HAS1, OSBPL3, NYAP2, GRIA4, TRPC5, ALDH1A1, DAAM2, DSC2, PRDM8, NFE2L3, KCNJ3, GRIN2B, ALPK3, C1QL1, CHRND, FDFT1, MYL4, PYCR3, HOXB5, SCN9A, EGFL6, SPINK6, TRHDE, EFNA5, FKBP5, RIT2, CYP1B1, ADARB2, DKK1, NWD2, FGF9, PANK4, UTRN, RPRML, DPF3, TSPAN12, MARF1, HOXB4, ATP6V1C2, LANCL3, CSF1R, PLEKHB1, HOXA4, RASGEF1B, AHR, SEMA3C, DCT, SERPINI1, PDYN, ETNPPL, SYT4, FBL, CXCL1, OLIG3, NUDT4B, EID3, NEFM, TGFA, PPIP5K1, SCN4A, CNTN6, NMRK2, FIBCD1, IL32, SYT7, C14orf39, TNFRSF11B, GOLGA6L10, SLC35D3, HSD17B2, DSP, TRPM1, SSTR2, SPON1, CXCL8, ZNF385D, ZMAT4, EDIL3, TOP3A, CYP19A1, SLC45A2, MAPT, ABCC1, MMRN1, CYSLTR2, AHSP, ST8SIA5, DCBLD2, CASP8AP2, FUT1, ST6GAL1, TMOD1, SEPTIN4, NPFFR2, TYRP1, FOXP1, CNN1, NOX4, S100A13, PRSS35, TYR, MCEMP1, MYRF, CRYBB1, PTPRK, CNKSR1, HOXB7, CD53, DENND11, CNTN5, RLBP1, SCRIB, PGM5, HOXB6, COL8A1, CRPPA, ME1, TRIM36, CDHR1, KLHL14, MYO3B, CXCL2, SLC5A7, RBPMS, LIMS2, BDH1, RET, PDE3A, RPA4, SELE, CDK15, NEFL, RPL39L, SOCS2, FBN2, RBPMS2, FBXO32, VAX1, EGFLAM, PRPH, SYNPR, CYTIP, P2RX1, HEYL, CORO2A, CCL2, DYNLT3, ACP5, EGR1, TPD52, ADGRG6, SLC7A2, CRTAC1, NFATC4, MET, HOMER2, ZNF208, ESRRG, CYFIP1, SYTL2, LOC102724594, APCDD1L, KRT19, NIBAN1, GFY, KCNMB2, RAB27A, IRX3, TTF2, FAM163A, CRYBG3, LGR6, PLD1, CHRNA6, TSPAN10, CBLN2, PMEL, WFDC1

Column: 12987_2025_627_MOESM4_ESM.xlsx-S_suis_Plgvs_S_suis_Down_DEGs-gene_name
Genes (202): LMX1B, DGKB, SIGLEC1, HVCN1, MROH6, EVA1C, PRRX2, NPIPA1, TLL2, APLN, SKOR1, HPD, GPRC5C, LRRC73, B2M, DACT2, DLGAP2, MT-CO3, IFI27L2, BST2, SPATS2L, WNT4, MMP9, TGFB3, CALB1, SPARCL1, MAF, RTL1, UNC79, DIPK2A, FGD5, DOK7, TNFSF11, H2BC4, PRODH, SLC25A24, STIM2, CHST7, CPT1A, KAZALD1, SELPLG, GPRASP3, PAX3, GPR6, EYA4, SP140L, SCARF2, ANKRD9, MMP2, ARTN, MT-ND4L, HDC, MT-ATP6, MT-ND1, ADM5, TMEM229A, CHST3, GPR35, LY6H, PPARGC1B, DPT, MT-CO1, CEBPA, CSAG3, NHLH2, BTN3A1, IRGM, C8orf48, PARP12, SLC35F2, CDR2L, DNLZ, DCST2, FAM43A, MT-CYB, HKDC1, NR2F2, RIPPLY3, CYP2E1, GNLY, IFI6, UBA7, NEUROG1, FOXL2, FLII, LGALS1, TNFRSF25, DMRTA2, EDNRB, RGS8, UBTD1, ZNF750, ANGPTL4, BRD2, LYPD1, GREP1, FJX1, CCDC78, TMEM139, DMRT3, BTN3A3, SPON2, FRMPD3, THSD7B, VWF, PRTG, ZNF217, FRG1, DHX58, EBF2, PDK4, PIDD1, TNFRSF1A, IFI35, ADM, VSIR, ATP10A, NCF1, TMCO4, MMP1, ZIC2, GRIP2, ABCG1, GPR37, PROSER2, LMCD1, CACNB2, LHX5, DLK1, C17orf114, HAS3, LCNL1, NMB, MT-CO2, DIRAS3, JMJD7-PLA2G4B, CFC1, PGF, FAM107A, BGLAP, PITPNM3, TRPC3, NQO1, RAMP1, GSDMD, EIF4A1, PMCH, DACT1, LHX1, KCNJ2, RELN, SHFL, APOD, IFITM1, PDCD6, CAVIN1, DRC12, BATF3, MT2A, GPT, DLX3, ISG15, SAMD3, KCNC2, IFIT1, GDF7, ITPK1, WNT7B, CA4, DBX1, FMOD, DIO2, SNTG2, IFITM3, SPTLC3, NBPF14, TMEM255B, SLC15A4, TENM1, HEY2, GALNT8, PSMB10, TGFBR2, RHBDL1, ECEL1, TJP1, MT-ND4, C1QTNF1, OCLN, SERPINH1, KLHL21, PLCH2, RGCC, TSKU, VIT, STAT1, HERC6, WT1, SOHLH1, NAGLU, C1QTNF3, GDF5
